Paper: PMC7407198
Gene lists read by software from the paper's tables and supplementary files (Rummagene). Names were converted to human gene symbols, whatever the organism studied; row order is not kept.

Column: biology-09-00167.nxml--ID
Caption: females; aged 45–82 years; body max index [BMI] 24.6–43.7; information can be found in **Table 1**  Patient Information. Six primary total knee arthroplasty (TKA) and eleven revision total knee revision (TKR) patients were enrolled in the study, creating a heterogenous cohort of males and females varying in age (45–82 years) and comorbidities. Primary TKA patients have ID format P#; revision TKR patients have ID format F#. This table lists general patient information including the pathogen for which each septic patient tested positive on the day of surgery. Serum C-reactive protein (CRP) values were obtained pre-operatively in the revision setting. Cultures were obtained from intraoperative tissue samplesP1P2P3P4P5P6F1F2F3F4F5F6F7F8F9F10F11
Genes (10): F3 F10 F5 F7 F9 ATP5PF F8 F11 SLC10A4 F2
